Paper: PMC10588877
Source: Rummagene, which extracts columns of genes from supplementary tables. Genes are given as human symbols even where the study used another organism, and not in the table's order.

Column: pone.0286432.s010.xlsx-Ark1-Gene_Symbol
Caption: variants with a minor allelic frequency (MAF) below 10% based on 155K imputed Icelanders (**S9 Table**)  Genome sequencing results.Showing homozygous variants found in 26 GW with an allele frequency of less than 10%. The instances where 3 or more women were homozygous for variants in the same gene is marked in bold. Only for three genes did the same coordinate or the same amino acid have variants in 3 or more GW: KAZN (allele frequency 0,0994285) and DDIT4L (allele frequencies 0,0086514 and 0,0907472) and PRKCSH (allele frequencies 0,0362263 and NA).(XLSX)  Click here for additional data file
Genes (194): PLEKHG4, CCDC85A, PHIP, SMCO2, CREBRF, PPARGC1B, DPP10, SP110, TGIF1, STK38, NTRK1, D2HGDH, WDR27, STAT2, PPP1R15B, MYBBP1A, SCARB1, DEFA4, MUC17, COL2A1, TMEM232, DEPTOR, JSRP1, REM2, TRPM8, USP17L10, ZNF133, DDX60, UFSP2, POTEG, ZNF214, DNAH11, CCDC148, LRIT1, TMEM44, HLA-C, BAIAP3, NOMO2, APOL4, INPPL1, MUC12, RNF207, PLA2G4E, NPAT, MUC22, LPL, VCAN, MUC4, SOX1, URB1, GRIN3B, KCNH8, AKNAD1, KIR2DL1, TCOF1, MUC2, ANK1, POTED, ZNF267, PADI4, ENTREP2, PLEC, AKR1C3, KCNIP1, PDCD7, NEBL, CTSD, CEACAM20, ZBBX, SYNM, RRM2B, RDH13, YY1AP1, MINDY4, CDH15, SMARCA4, NBAS, CARD8, MARCHF8, CRELD2, BTN3A2, TBC1D10B, MUC21, FAM149B1, LRRK2, NCAPG, POLG2, FAM86B2, MIA2, MDC1, ADAM22, DENND3, LAMA5, ZNF106, SP100, CD48, VPS13C, ABCA13, SERPINA1, TNIP1, HERC1, OR2V2, ALPG, ABHD12B, LTBP3, OR5D16, PRKCSH, FAM184B, EHHADH, C6orf118, GTSE1, KRTAP10-7, EXOC3L1, UBASH3A, EVA1A, IFNAR2, B4GALNT2, FSCB, ABCC11, MRPL47, HTR3D, C14orf93, HLA-DQA1, TNIK, HTR5A, BMAL2, MUC5B, THSD7B, TBC1D4, MDM4, CENPF, LIPJ, TSEN2, USP17L7, POLN, PPFIBP1, DYTN, LRRC2, ABCB8, ZNF804A, NR3C1, TRMU, BBS9, ERCC4, OR10A4, EGFLAM, FANCM, TBC1D1, STEAP2, ZNF99, ERAP1, SEC13, EPG5, ZNF837, NEK1, SOAT2, MTRR, MXRA7, DDIT4L, HECW1, PLEKHG4B, ZNF518B, CHRNA10, ZNF83, ZNF655, ADAM21, NLRC5, TYMP, DNAI3, LTBP1, DHRS4L2, TIMM17A, TAF2, ACSBG2, BANP, GOLGA8M, WWC1, ZNF778, DMBT1, C6orf15, BAHCC1, TBL1Y, NPAS2, EEF2K, MOV10L1, PKDREJ, AGL, ZNF492, SBF2, KAZN, ECD, FAT1, MAMDC2, TET2

Column: pone.0286432.s007.xlsx-MS_results_fetal_liver-Gene_names
Caption: in the different IPs (Fig 7) and results can be found in S5 and **S6**  MS results from immunoprecipitated antigens from fetal liver.The MS results from immunoprecipitation from human fetal liver showed no obvious candidate.(XLSX)  Click here for additional data file
Genes (355): DHX9, IGF2BP2, PHB2, CYB5R1, MOV10, ETFB, APOB, PTBP1, STT3A, RPLP2, EIF3A, RPL19, TUFM, RPL7, NOP58, RPS6, RPL30, SHMT2, HSPA9, DHCR24, CLU, UGP2, ABCD3, BDH1, PCK2, RDH11, LMAN1, MPC2, EIF3D, GART, PHGDH, COPB1, AK3, COASY, CLTC, VDAC3, PON1, CCT4, HINT1, HSD17B12, ACSL1, RPL22, EIF3F, RPL13, TCP1, CRYZ, CAMK2D, CTSB, SERPIND1, ETFA, DLD, UGDH, STOM, RPS7, MATR3, SAMHD1, ACTG1, ACAD11, PC, AK4, EIF4A2, PDIA6, SLC25A1, FLNB, ACTB, HSPD1, ALDH8A1, EHHADH, SPTAN1, TUBB4A, RPL27, RPL23A, RPN2, COPG1, GRN, MAOA, RPS3, FECH, GALK1, APRT, TMT1A, UQCRC1, VIL1, PDIA5, SUCLG2, AGPS, RPL32, RPL8, IQGAP2, OLA1, ATP5F1B, SERPINH1, DHCR7, CCT2, RPS12, SPTBN1, SLC27A2, MTTP, RPL21, DBT, FASN, MAT1A, H1-2, CCT5, SLC25A5, IGF2BP3, TPM3, PICALM, GCN1, CCT8, RPL31, DCXR, LMNA, RPS9, RPS15, MYO18A, HSP90B1, SLC25A11, HSDL2, TBL2, RPL34, ERLIN2, IMMT, ACOT13, HMGCS1, CNDP2, SEC22B, PCBP2, ATP5PB, CCT3, ALDH4A1, PKLR, SLC25A20, ERLIN1, RPS4X, ACSM3, HP, RPL9, RPL10, H3C15, FH, ENO1, PCBP1, MYL6, ITIH2, RPL15, HSPB1, TF, SUCLG1, UFL1, MGST1, VPS35, SLC25A13, MYL4, RPS16, PTGES3, PTGR1, SULT2A1, SSR4, RPS11, TUBB, H3C1, TUBB4B, PGK1, TPM1, CCT7, RACK1, DDX39B, ATP5F1A, PBLD, CCDC47, PDCD6IP, NIPSNAP1, HMGCS2, HKDC1, HSP90AA1, SCCPDH, HADHB, IGF2BP1, HDLBP, ACTR3, C1QA, CCT6A, HSPA5, CISD1, RPS13, CANX, RPS24, RPN1, BPHL, EEF2, H4C1, CAND1, EIF3I, DPYS, HNRNPU, GANAB, SLC16A1, RPL35, PFKL, ACADM, USO1, HBZ, RPL11, SND1, DSTN, PYGL, HBG1, PDIA3, SFPQ, FGA, ABAT, GNAI2, DDOST, CFL1, XPO1, RPLP1, MYH9, IDH2, HNRNPA3, MYH14, UQCRC2, GFPT1, NONO, LDHB, WDR1, HSPA8, RPL18A, ARF4, PECR, TRAP1, HSD17B2, ANK1, HSP90AB1, OSTC, C3, ACSL4, FDFT1, AGXT, RPL12, ASS1, SEC23A, CYP51A1, FARSA, MTHFD1, ECI2, TLN1, RPL7A, CSE1L, XRCC6, LDHA, DHRS1, SERPINA1, SFXN1, TPM4, CPS1, CTNND1, C4A, HBB, ARPC3, DARS1, RPS15A, MACROH2A1, EIF4A1, HNRNPL, IGLL1, CYP3A7, ACADSB, RALY, HSD17B4, ADH4, PAH, H1-5, FTCD, RPS5, PSMD12, C1QC, DHRS7, VIM, RAN, MVK, HNRNPA2B1, SF3B1, PSMD2, SLC25A3, ATP5PO, RPL10A, FGB, ATP5F1C, OTC, PGD, ARCN1, RPS3A, KRT18, HSD17B11, RPL6, FARP1, RPL4, AADAC, ACTR2, RPS27L, RPL27A, BLVRB, DYNC1H1, SULT1E1, HACL2, TMOD3, ACAA1, RAB5C, NCLN, CD5L, IQGAP1, RPS8, RPL5, PRKDC, MYH10, ACADS, ACAT1, ACAA2, HBG2, CAD, AHCY, HNRNPM, EPRS1, RPS2, C1QB, FGG, RPL24, RPL14, GCDH, LOC102724971, FMO5, PHB1, ANXA6, XRCC5, RPL3, PRDX2, MCM7, TRIM21, LRPPRC, ADH6, CRYL1, AGMAT, A2M, RPS14, RSU1, RPS18, EIF3L, GSTK1, ANXA5, CBS, RARS1, RPL18, RPS20, RPL13A

Column: pone.0286432.s009.docx-0-Gene_symbol
Caption: the major allele and the single child was heterozygous resulted in only seven variants (**S8 Table**)  Exome based candidates satisfying selected criteria.Variants found to satisfy the criteria of the women being homozygous with a minor allele and the men being homozygous with the major allele. The six potential candidate variants identified from exome/genome sequencing are listed with coordinate, amino acid substitution, rs-number, the liver expression level, and subcellular location (https://www.proteinatlas.org/, Version: 21.0 Atlas updated: 2021-11-18).(DOCX)  Click here for additional data file
Genes (6): KRT6B, TMEM40, KRT75, ADGRE2, POR, TGM4

Column: pone.0286432.s006.xlsx-MS_results_Huh-7-Gene_names
Caption: plasma using LIMMA. Six proteins were significantly differentially abundant (FDR < 0.05, Fig 6, **S5 Table**)  MS results from immunoprecipitated antigens from Huh7.No obvious GALD antigen candidate was identified.(XLSX)  Click here for additional data file
Genes (137): RPL31, EEF2, CAPZA2, EPRS1, RPL13, TUBB, ARPC5L, MYH14, ZNRD2, HMGA2, WFS1, IMPDH2, RPL7A, RPL8, RPL4, H4C1, RPL7, RRBP1, C4A, C1QBP, H1-5, UQCRC2, DHCR7, TUBB4B, MYH9, MYO1D, CAPZB, ATP2A2, C1QC, ACTR3, RPL30, TMOD3, TNKS2, TRIM21, SPTAN1, TCP1, TPM1, HSPA9, RPL27, CDC5L, ARPC3, SPTBN4, XRCC6, RPL23A, PCNA, HSPD1, TPM3, RNF13, C4B, DSP, RYR2, ARPC5, RPL22, IGLL1, C3, RPS20, HSPA8, RPS14, PHGDH, KRT18, MYL6, KPRP, PDHX, OVCH2, GSDMC, LMO7, IGL, RPS24, PRKDC, C1QB, HSPB1, RPS8, CAPZA1, DCD, GSN, MCM7, POTEI, FASN, CCDC90B, DLAT, IGF2BP1, ADARB1, ARPC1B, VIM, SLC25A3, RPS13, DARS1, TUFM, BANF1, RPL23, C1QA, RPL24, RPS3, MYO6, SPTBN1, ATP5F1B, RPL18, SLC16A1, TPM2, MYO1C, DBN1, ATP1A1, ATP5F1A, RPS6KA3, IARS1, PDHA1, VIL1, CCDC39, MYO1B, MYH11, TXN, RPL3, MYH10, MPRIP, PCBP1, MYO18A, HNRNPU, MYL6B, PDHB, RPL6, RPL27A, RPLP2, SURF4, ACTR2, HDLBP, RPS9, RPS3A, PRDX1, DHX9, RPL14, RPS11, FADS2, DSG1, SCFD1, HSPA5, TPM4, PDCD6IP
